Source: Rummagene, which extracts columns of genes from supplementary tables. Genes are given as human symbols even where the study used another organism, and not in the table's order.

Genes (20): PIK3CD, CXCR1, AR, CYP2D6, CYP19A1, PIK3CB, CYP3A4, MET, JAK2, MAPK14, CYP2C9, PTGS2, PIK3CG, CYP2C19, CASR, PIK3CA, NOS2, NTRK1, SHH, PTGES
Column: fphar-14-1159712.pdf-0-Sybol

Genes (19): MTOR, PPP2R1A, SOD2, S100A11, ZEB2, CUL1, MUC1, NR3C1, PTK6, YAP1, CDC25A, B2M, ALK, RHO, SDHA, XRCC6, POT1, PEBP1, ALOX12
Column: fphar-14-1159712.pdf-0-Sybol_1; fphar-14-1159712.nxml--Sybol_1
Caption: method: PIK3CA, MTOR, PTGS2, MET, JAK2, AR, PIK3CB, MAPK14, PIK3CD, and CYP19A1 (Figure 3B; **Table 2**)  Top 10 core proteins informationPIK3CAMTORPTGS2METJAK2ARPIK3CBMAPK14PIK3CDCYP19A1

Genes (10): PIK3CA, AR, JAK2, CYP19A1, MET, MTOR, PIK3CB, PIK3CD, PTGS2, MAPK14
Column: fphar-14-1159712.pdf-2-Sybol; fphar-14-1159712.nxml--Sybol
Caption: method: PIK3CA, MTOR, PTGS2, MET, JAK2, AR, PIK3CB, MAPK14, PIK3CD, and CYP19A1 (Figure 3B; **Table 2**)  Top 10 core proteins informationPIK3CAMTORPTGS2METJAK2ARPIK3CBMAPK14PIK3CDCYP19A1

Paper: PMC10239872
